Paper: PMC10853777
Source: Rummagene, which extracts columns of genes from supplementary tables. Genes are given as human symbols even where the study used another organism, and not in the table's order.

Column: gkad1167_supplemental_file.pdf-23-Symbol
Genes (5): EGLN3 AKT1 MET RAF1 BCL2L1
